Paper: PMC5654013
Source: Rummagene, which extracts columns of genes from supplementary tables. Genes are given as human symbols even where the study used another organism, and not in the table's order.

Column: 12885_2017_Article_3693.nxml--Biomarker
Caption: selection, a total of 84 ctDNA markers were identified from 94 individual publications (Table **2**)  Individually identified markers with detection ability in ctDNA14–3-3 sAIM1; Beta/gamma crystallin domain-containing protein 1ADAMTS1APCqPCRPCRAlu 115 bpBNC1BIN1BLUBRAF (V600E)NGSBEAMingBRCA1CALCACDH1CDH13CDO1CHD1CST6CHRM2CYCD2DAPK1DCCDCLK1DKK3DLEC1DNAbDNAe-cadherinEGFREP300HER2ESRFAM5CFHITGAPDHGNA11GNAQGPC3GSTP1HIC1HOXA7HOXA9HOXD13FR3A/VLJHINK4AKLK10KRASLINE1 79 bpMDG1FHIT LoHmtDNAhMLH1MYCMYF3MYLKMGMTOPCMLP14P16, CDKN2AP21PCDHGB7cyclophilin A, gCYC, PPIAPIK3CAPTGS2PCDH10RARbeta2RASSF1ARUNX3Septin 9SFNSFRP5SHOX2SOX17SLC26A4SLC5A8 SLC26A4SRBCTAC1hTERTTFPI2THBD-MTIMP3TMSUCHL1VHLZFP42
Genes (56): BIN1, BRAF, BRCA1, BRINP3, CALCA, CDH1, CDH13, CDKN2A, CDO1, CHD1, CHRM2, CST6, DAPK1, DCC, DCLK1, DKK3, DLEC1, DNAJB9, EGFR, EP300, ERBB2, ESR1, FHIT, GNA11, GNAQ, GPC3, GSTP1, HIC1, HOXA7, HOXA9, HOXD13, ITIH5, KLK10, KRAS, MLH1, MYC, MYLK, MYOD1, OPCML, PCDHGB7, PIK3CA, RASSF1, RUNX3, SFN, SFRP5, SHOX2, SLC26A4, SLC5A8, SOX17, TAC1, TFPI2, TIMP3, TP53, UCHL1, ZFP42, ZMYND10

Column: 12885_2017_Article_3693.nxml--Acronym
Genes (60): ADAMTS1, APC, BIN1, BNC1, BRCA1, BRINP3, CALCA, CDH1, CDH13, CDKN2A, CDO1, CHD1, CHRM2, CST6, DAPK1, DCC, DCLK1, DKK3, DLEC1, DNAJB9, EGFR, EP300, ERBB2, ESR1, FHIT, GAPDH, GNA11, GNAQ, GPC3, GSTP1, HIC1, HOXA7, HOXA9, HOXD13, KLK10, KRAS, MGMT, MLH1, MYC, MYLK, MYOD1, OPCML, PCDH10, PCDHGB7, PIK3CA, PTGS2, RASSF1, RUNX3, SFN, SFRP5, SHOX2, SLC26A4, SOX17, TAC1, TFPI2, TIMP3, UCHL1, VHL, ZFP42, ZMYND10
